Paper: PMC8692416
Source: Rummagene, which extracts columns of genes from supplementary tables. Genes are given as human symbols even where the study used another organism, and not in the table's order.

Column: v1.xml-Table_1-Nearest_gene_s
Genes (12): ANO5, APOH, BCL2, DDIT4L, MYO10, NSF, PPFIA4, RARB, SART1, SYNPO2, TRAM1, TTLL7
